Paper: PMC11581398
Gene lists read by software from the paper's tables and supplementary files (Rummagene). Names were converted to human gene symbols, whatever the organism studied; row order is not kept.

Column: ppat.1012294.s015.xlsx-Mass_spectrometry_data_full_1-Unnamed_2
Genes (86): PLN, ATP5F1D, SPTB, HNRNPAB, RPL8, HNRNPA2B1, TPI1, DSG1, COX5A, PKM, IDH2, EPB42, GOT2, AK1, CAPN5, EPB41, HBB, ANXA2, MYH9, HSPA1A, STOM, FABP3, H1-2, SFPQ, HNRNPA1, BLVRB, NONO, ENO3, DHX9, FAM78A, TNNC1, MYH6, KRT1, TPM1, TF, CS, DDX17, ATP5F1B, MYL3, ATP5F1A, HNRNPD, HNRNPK, MDH2, SPTA1, SERPINA1, VSIG10L, HSPA1B, RAN, GPX1, KRT5, PRDX1, RBMX, APOB, ACTA2, EEF1A1, HSPD1, TNNI3, KRT14, TXN, ALB, AHSG, HSP90AA1, TUBB4B, ACTN2, HNRNPU, CKM, HSP90AB1, KHSRP, HNRNPL, HSPA5, AQP1, ALDOA, CKMT2, SCN2A, GAPDH, IDH3A, HNRNPH1, HSPA8, SLC4A1, UBA52, SLC25A5, APOA1, TUBA1C, LDHB, MYL2, ACO2
